Paper: PMC12219386
Gene lists read by software from the paper's tables and supplementary files (Rummagene). Names were converted to human gene symbols, whatever the organism studied; row order is not kept.

Column: 41598_2025_Article_4379.nxml-Table_1-Gene
Genes (8): COMT GMPPB GPX1 MON1A NME1 PACSIN1 RAB5B SLC25A13

Column: 41598_2025_4379_MOESM2_ESM.xlsx-Table_S1-Unnamed_1
Genes (79): AAK1 ABCC8 ACOT13 ADPGK ANXA2 ARL6IP5 ASPHD1 BCL2L13 BID BNIP1 C2CD2 CARHSP1 CARM1 CD109 CD38 COA7 COMT COQ5 CPT1C CRYZ CTNND1 CTU2 DCC DHRS1 ELP1 FLOT2 FYCO1 GMPPB GOT2 GPX1 GRAMD2B HOGA1 HSD17B4 ID1 INPP5E IST1 KYAT3 LGALS3 LYZ MCTP1 MMAB MON1A MSRA NFAT5 NME1 NME7 NUP210 OCLN PACSIN1 PARS2 PDLIM2 PLCL1 POGLUT3 PPAT RAB24 RAB5B RABEPK RASGRF1 RCAN1 RCSD1 RFT1 RGS6 RHOT2 RLBP1 SEC23A SH3PXD2B SIRT5 SLC25A13 SNAP91 SPRYD4 TBC1D22A TFAM TIMM44 TMEM106B TMEM143 TOM1L2 VKORC1 YOD1 ZFYVE1

Column: 41598_2025_4379_MOESM2_ESM.xlsx-Table_S1-Unnamed_2
Genes (78): AAK1 ABCC8 ACOT13 ADPGK ANXA2 ARL6IP5 ASPHD1 BCL2L13 BID BNIP1 C2CD2 CARHSP1 CARM1 CD109 CD38 COA7 COMT COQ5 CPT1C CRYZ CTNND1 CTU2 DCC DHRS1 ELP1 FLOT2 FYCO1 GMPPB GOT2 GPX1 GRAMD2B HOGA1 HSD17B4 INPP5E IST1 KYAT3 LGALS3 LYZ MCTP1 MMAB MON1A MSRA NFAT5 NME1 NME7 NUP210 OCLN PACSIN1 PARS2 PDLIM2 PLCL1 POGLUT3 PPAT RAB24 RAB5B RABEPK RASGRF1 RCAN1 RCSD1 RFT1 RGS6 RHOT2 RLBP1 SEC23A SH3PXD2B SIRT5 SLC25A13 SNAP91 SPRYD4 TBC1D22A TFAM TIMM44 TMEM106B TMEM143 TOM1L2 VKORC1 YOD1 ZFYVE1

Column: 41598_2025_4379_MOESM2_ESM.xlsx-Table_S2-Unnamed_3
Genes (79): AARS1 ACSF2 ADA ADPGK ALDH7A1 ALS2 ARL6IP5 ASPHD1 B3GLCT BAIAP3 BID BMPR2 BNIP1 C4A C4B CALU COA7 COMT COQ5 CPM CRYZ CUL9 CYBRD1 DHRS1 DNPH1 DPYSL5 FLOT2 FMNL1 GLO1 GLUD1 GMPPB GPSM1 GPX1 HDHD2 HSD17B12 HSD17B4 ID1 IFI30 INPP4A INPP5E IST1 KYAT3 LASP1 LGALS3 LYZ MCUR1 MMAB MTPAP NAV1 NFU1 NME1 NME1-NME2 NME7 NUAK1 PAICS PDLIM2 PEF1 PIP5KL1 PPAT RASA3 RHOT2 RIPK2 SCLY SIRT5 SLC17A6 SLC2A5 SNAP47 SNX32 SPRYD4 SUGP2 SURF1 TBC1D4 TMEM106B TPBG UBXN2B VKORC1 WDFY1 XPNPEP3 YOD1

Column: 41598_2025_4379_MOESM2_ESM.xlsx-Table_S2-Unnamed_4
Genes (78): AARS1 ACSF2 ADA ADPGK ALDH7A1 ALS2 ARL6IP5 ASPHD1 B3GLCT BAIAP3 BID BMPR2 BNIP1 C4A C4B CALU COA7 COMT COQ5 CPM CRYZ CUL9 CYBRD1 DHRS1 DNPH1 DPYSL5 FLOT2 FMNL1 GLO1 GLUD1 GMPPB GPSM1 GPX1 HDHD2 HSD17B12 HSD17B4 IFI30 INPP4A INPP5E IST1 KYAT3 LASP1 LGALS3 LYZ MCUR1 MMAB MTPAP NAV1 NFU1 NME1 NME2 NME7 NUAK1 PAICS PDLIM2 PEF1 PIP5KL1 PPAT RASA3 RHOT2 RIPK2 SCLY SIRT5 SLC17A6 SLC2A5 SNAP47 SNX32 SPRYD4 SUGP2 SURF1 TBC1D4 TMEM106B TPBG UBXN2B VKORC1 WDFY1 XPNPEP3 YOD1

Column: 41598_2025_4379_MOESM2_ESM.xlsx-Table_S3-Unnamed_1
Genes (153): ADPGK AFF3 ANKS1A ANXA3 APOL3 ARHGAP18 ARL16 ATG14 ATM ATP2C1 BCL2L13 BLTP3A BNIP1 BRK1 C8orf34 CABP7 CALN1 CCDC137 CD6 CDC50A CDKL2 CELF4 CFAP206 CFL1 CNOT7 COA7 COL19A1 COL25A1 CPS1 CRYL1 CSGALNACT1 CTNNAL1 CUL9 DCLK2 DDX31 DGCR8 DHX36 DSG1 EDEM3 ELAVL4 ELOVL5 EXOSC6 FBXO34 FGGY FHIP1A GALR1 GARRE1 GATB GLRX2 GMPPB GPX1 H2AC4 H4C2 H4C3 HEATR1 HSD17B4 HSD3B7 HYDIN ID1 ILRUN JRK KAT8 KIF2C KNDC1 KYAT3 LEPROT LGALS3 LIPT1 LTBR MAU2 MFAP3 MGAT4A MITD1 MON1B MPP4 MRPL44 MRPS14 MST1R NAB1 NME1 NPC1 OPRK1 P4HTM PACSIN1 PHLPP2 PI4K2A PITRM1 POLR1B PPAT PPP6C PRR16 PTPN13 QTMAN RABEPK RALGPS1 RASA3 RBFA RBM6 RET RGS22 RHOA RIBC2 RMC1 RNF123 RORB RPS26 SCAI SCO2 SERHL2 SERINC5 SF3B1 SLC25A17 SLC39A11 SLC44A5 SLC4A1AP SLF1 SNAP91 SNRPA SNRPC SNRPN SNX4 SPOUT1 SRBD1 SRSF8 STMN4 STOML1 SYNJ2 TASOR2 TENM4 TESK2 TMEM216 TMEM98 TNIP2 TPBG TRAPPC2L TRIL TRUB1 TSGA10 UACA USP10 VGLL4 VHL VPS33A WNK2 XPNPEP3 ZBTB7B ZFP62 ZNF124 ZNF202 ZNF229 ZNF320 ZNF646 ZNF718

Column: 41598_2025_4379_MOESM2_ESM.xlsx-Table_S4-Table_S4_The_PWAS_of_depression_integrating_the_depression_GWAS_with_ROS_MAP_human_brain_proteomic_and_genetic_data
Genes (181): ABCA5 ABCB9 ACADS ANXA2 AP3B2 APPL2 ARHGAP21 ATG7 ATP23 B3GLCT BORCS5 BTN2A1 BTN3A3 C2orf76 CACNA2D2 CAMK2G CAMLG CARMIL1 CCDC32 CCDC90B CCDC91 CCDC92 CDC42BPB CDH13 CHMP3 CHN2 CLIP2 CMPK1 CNNM2 COA4 COA7 COQ5 CPNE8 CPT1A CRACDL CRTAC1 CSDC2 CSE1L CTNND1 CYB561 CYBC1 CYP7B1 CZIB DCC DCXR DOC2A DPY19L1 DPYSL5 DUSP3 EHD4 EIF4E3 EML2 EPB41L2 EPHB2 ERCC2 EXOC6 FAM171A1 FAM177A1 FLOT2 FOLH1 FOXRED1 GDI2 GLRX3 GLS GMPPB GMPS GNAZ GOPC GPT GPX1 GRN GUF1 HACD2 HDDC3 HIBADH HIP1R HOGA1 HYI ICA1L IGLON5 INPP4A INPP4B ISLR2 KHK LETMD1 LLGL1 LMBRD1 LNPK LYRM2 LYRM9 MAP2K2 MAPK10 MEGF9 MIX23 MKRN1 MLEC MON1A MPPED2 MRPL10 MYORG NAV1 NCOA7 NEK4 NFXL1 NOS1 NT5C2 NUDT16 OPA1 P2RX7 PACSIN2 PAWR PCMT1 PCYOX1L PDE1B PDF PDIA3 PDK1 PHF3 PIP4K2A PIP5K1B PKIB PLCG1 PLEKHA2 PLEKHB1 PPP1R16A PPP3CC PRKCB PRKN PTPRJ RAB27B RAB3C RAB3GAP2 RABEP1 RABEPK RANGAP1 RASA4B RASGRF1 RBBP9 RCAN1 RDH11 RGS6 RHPN2 RMDN3 RPL13 RRAS2 RUFY1 SCAMP5 SCLY SEC24C SHMT1 SIRT5 SLC16A7 SLC25A12 SLC25A13 SLC33A1 SLC41A3 SNAP91 SPRYD4 SRPRA STAU1 TAOK3 THRAP3 TKT TMA7 TMEM106B TMEM120A TMEM33 TPP2 TRAF3 TREX1 TRIM65 TRMT61B TSFM TTYH3 UAP1L1 UBE3B UFL1 WIPF3 XRCC6 YOD1 ZFYVE1

Column: 41598_2025_4379_MOESM2_ESM.xlsx-Table_S5-Table_S5_The_PWAS_of_BMI_integrating_the_BMI_GWAS_with_ROS_MAP_human_brain_proteomic_and_genetic_data
Genes (391): AAGAB AAK1 AAMDC ABCB9 ABCC8 ABCG2 ABHD12 ACE ACOT8 ACP1 ACP6 ACSF3 ACTR1B ADA ADAP1 ADCK1 ADCY3 ADCY9 ADD1 ADHFE1 ADK ADPGK AK4 AK5 AKR7A2 AKR7A3 AMPD3 ANPEP ANXA3 AP3D1 APIP APMAP APPL2 ARHGEF25 ARL2BP ARL3 ARNT2 ASPHD1 ATG7 ATG9A ATP13A1 ATP13A2 AUH AVEN B4GALNT1 BCL2L13 BCS1L C2CD2L C3orf18 C5 CACNA2D3 CACNB3 CAMLG CANX CAPG CARM1 CARMIL1 CARS2 CAST CBR1 CCDC127 CCDC92 CDC42BPB CENPV CEP41 CERS1 CHMP1A CHORDC1 CISD2 CLN5 CMPK1 CNNM2 COMT COQ5 COQ6 COX7A2L CPNE3 CPS1 CPT1A CRK CRTAC1 CRYZ CSAD CSDC2 CSE1L CSPG4 CTNND1 CTSB CTSZ CYB5R3 CYBRD1 CYP7B1 CYSTM1 DAGLB DBT DCPH1 DCXR DDAH1 DDX51 DENND2B DEPDC5 DGKG DGLUCY DGUOK DHODH DHRS11 DHX38 DLG1 DNAJC11 DNM1 DOC2A DPYSL4 DPYSL5 ECHDC1 EEFSEC ELAPOR1 EML2 EML4 ENDOG EPHB2 EPM2A EPS8L2 ERAP1 ERO1A ETFA ETFB ETFRF1 EXOG FAHD2B FAM114A2 FAM171A1 FAM177A1 FAM221A FARP1 FARS2 FBP1 FDX2 FHIP2B FSCN1 FUT8 FXN GALC GALT GATD1 GBA2 GCAT GFRA1 GGPS1 GLO1 GLRX5 GMPR GNAQ GOLGA3 GOSR2 GPRIN3 GPX1 GRID1 GRWD1 GSDME GSTM1 GSTM2 GSTM4 GSTM5 GSTP1 H1-0 HAAO HARS2 HINT1 HINT3 HIP1R HSD17B12 HSD17B4 ICA1L IDUA IFT27 IGFBP2 IGLON5 ISLR2 IST1 ITGAM KCTD21 KCTD5 KIF21B KIFBP LACTB2 LANCL1 LARS1 LGALS3 LHFPL2 LMOD1 LMTK1 LNPEP LRP4 LRPPRC LRRC8A LRRC8B LUZP1 LY6H LYRM4 MACF1 MADD MAP4K5 MEAK7 MGARP MICAL1 MIPEP MISO1 MKRN1 MKRN2 MMS19 MPI MRAS MRGPRF MRPL9 MRS2 MTAP MTRF1L MX1 MYO6 MYORG NAE1 NASP NDUFAF1 NDUFS1 NECAB2 NEK4 NENF NFU1 NFXL1 NHERF2 NLRX1 NOS1 NQO1 NRBF2 NRP1 NT5C3A NT5DC3 NUAK1 NUB1 NUCB2 NUDCD3 NUP210 OLA1 OXNAD1 PACS1 PANX1 PCYT1A PDE2A PDIA3 PDLIM4 PDPR PDXDC1 PEPD PGP PGS1 PIK3CD PIP4K2A PLCB3 PLCL1 PLEKHA1 PMPCB PNMA8B PNPO POR PPAT PPCDC PPID PPP2R5C PPP5C PPTC7 PRICKLE1 PRKN PSMA8 PSMB4 PSMD9 PTGR1 PTGR2 PTGR3 PTPN11 QTMAN RAB23 RAB27B RAB29 RABEP1 RASA1 RASA2 RASAL1 RASGRF1 RCHY1 RCN1 RDH11 RELCH RFT1 RGS6 RIMOC1 RNF141 RNPEP RPA1 RPA2 RPAP1 RUFY1 RWDD1 SAMD4A SARM1 SAT2 SDHA SDHAF4 SELENBP1 SENP8 SERGEF SERPINF1 SFXN3 SGTB SH3GL1 SIDT1 SIRAL1 SIRPA SIRT3 SLC17A6 SLC22A23 SLC25A11 SLC25A12 SLC30A9 SLC44A2 SLC6A17 SNX19 SNX32 SPAG7 SPRYD4 SRR SRSF9 STAT6 STAU1 STMN4 STX4 SUCLG1 SUGP1 SULT1A1 SULT1A2 SV2C SYNE1 SYNM SYTL2 TBCE TDRKH TESC TGFBRAP1 TGOLN2 THOP1 TMA16 TMEM120A TMEM160 TMEM163 TMEM25 TMTC4 TNFAIP2 TOM1L2 TP53I3 TPPP3 TRAF3 TRAP1 TREX1 TRIM47 TRIM65 TRMT61B TRPT1 TTC19 TTC38 TUBA4A TXN TXNDC5 TYK2 TYW5 UBQLN4 UFL1 ULK3 UMPS UQCR10 USP47 VAV3 VPS13C VPS35L VPS36 VSTM2B VWA8 WBP2 WDFY1 YEATS4 YOD1 ZC3HAV1 ZMPSTE24

Column: 41598_2025_4379_MOESM2_ESM.xlsx-Table_S6-Table_S6_The_PWAS_of_age_at_first_birth_integrating_the_at_first_birth_GWAS_with_ROS_MAP_human_brain_proteomic_and_genetic_data
Genes (56): ABCB9 ACTN1 BPNT1 CACNA2D2 CDC42BPB CRK DPYSL4 DPYSL5 ERAP1 ETFA FASTKD4 FRMD5 GDPD1 GMPPB GPT GPX1 GRAMD2B HINT2 HLA-B IQSEC1 KHK LANCL1 MAPDA MFSD11 MKRN1 MON1A MTHFD1 NAPB NIPSNAP1 NOP9 NT5C2 PACSIN3 PCYT1A PDE2A PPP1R16A PYGM RAB40C RAB5B RASA2 RBBP9 RHOT2 RPL13 RRAS2 SCAMP5 SEC23IP SHMT1 SLC7A6 SNX32 TAOK3 TEFM TMED5 TPP2 TRMT61B TUBA4A VKORC1 WDR17

Column: 41598_2025_4379_MOESM2_ESM.xlsx-Table_S7-Table_S7_The_PWAS_of_years_of_schooling_integrating_the_years_of_schooling_GWAS_with_ROS_MAP_human_brain_proteomic_and_genetic_data
Genes (1750): AACS AADAT AAGAB AAK1 AAMDC AARS1 AARS2 ABCA5 ABCA8 ABCB6 ABCB8 ABCB9 ABCC8 ABCF3 ABCG1 ABCG2 ABHD10 ABHD11 ABHD12 ABHD6 ACAA1 ACAA2 ACAD11 ACAD8 ACAD9 ACADM ACADS ACADSB ACADVL ACAP2 ACAT2 ACBD5 ACE ACLY ACO1 ACOT1 ACOT11 ACOT13 ACOT4 ACOT7 ACOT8 ACOX3 ACP1 ACP6 ACSF2 ACSF3 ACSL1 ACSS1 ACSS3 ACTN1 ACTN2 ACTR1B ACY3 ACYP1 ADA ADAM10 ADCK1 ADCY3 ADCY9 ADD1 ADGRG1 ADH1B ADH5 ADHFE1 ADI1 ADK ADO ADPGK ADPRHL1 ADSL ADSS1 ADSS2 AFDN AFG1L AGL AGPAT3 AGPAT5 AGPS AIFM3 AK3 AK4 AK5 AKAP12 AKR1A1 AKR1B1 AKR1C1 AKR1C3 AKR7A2 AKR7A3 ALAD ALCAM ALDH16A1 ALDH18A1 ALDH1A3 ALDH1B1 ALDH2 ALDH4A1 ALDH5A1 ALDH6A1 ALDH7A1 ALDH9A1 ALG1 ALG11 ALG5 ALG8 ALKBH4 ALKBH7 ALPL AMACR AMPD3 AMPH AMZ2 ANGEL1 ANKLE2 ANKMY2 ANKRD16 ANKRD29 ANKRD36C ANO3 ANO5 ANO6 ANPEP ANXA11 ANXA2 ANXA3 ANXA5 ANXA6 AP2A2 AP3B2 AP3D1 AP4E1 AP5M1 APIP APMAP APOH APOL2 APPL2 APRT AQP11 ARAP2 ARB2A ARHGAP12 ARHGAP21 ARHGAP25 ARHGAP32 ARHGAP44 ARHGEF10 ARHGEF25 ARHGEF37 ARL2 ARL2BP ARL3 ARL6IP5 ARMC10 ARMC6 ARMC9 ARNT2 ARSA ARSB ART3 AS3MT ASAH1 ASAP2 ASAP3 ASL ASPH ASPHD1 ASRGL1 ASS1 ATAD1 ATAD3A ATE1 ATG2B ATG4B ATG7 ATIC ATL3 ATP13A1 ATP13A2 ATP1B3 ATP23 ATP5PO AUH AVEN B3GAT3 B3GLCT BAIAP3 BBOX1 BCAN BCAT1 BCKDHA BCL2L13 BCS1L BDH1 BDH2 BHMT BID BKGD BLMH BLOC1S2 BLTP3A BLTP3B BLVRA BLVRB BNIP1 BOLA1 BORCS5 BORCS7 BPHL BPNT1 BTN2A1 BTN3A3 C15orf40 C19orf53 C1QBP C2CD2 C2CD2L C2orf69 C2orf76 C3orf18 C5orf22 C9orf78 CA14 CA4 CA8 CAB39L CACNA2D1 CACNA2D2 CACNA2D3 CADPS2 CALB2 CALCOCO1 CALU CAMK1G CAMK2D CAMK2G CAMKK1 CAMKK2 CAMLG CAND2 CANX CAPG CAPN2 CAPN5 CAPRIN1 CARHSP1 CARM1 CARMIL1 CARS1 CARS2 CASP9 CAST CAT CBR1 CBR3 CBR4 CCDC127 CCDC136 CCDC25 CCDC32 CCDC6 CCDC90B CCDC91 CCDC92 CCDC93 CCM2 CCS CCZ1B CD109 CD14 CD200 CD274 CD2AP CD38 CD53 CD82 CDA CDC16 CDC37L1 CDC42BPA CDC42BPB CDH13 CDH19 CDH6 CDK18 CDS1 CDS2 CEMIP2 CENPV CEP41 CERS4 CES1 CFAP410 CFHR1 CGREF1 CHCHD6 CHGB CHI3L1 CHKB CHL1 CHMP1A CHMP3 CHMP4A CHN2 CHORDC1 CHRM3 CISD1 CISD2 CLCC1 CLGN CLIP2 CLN5 CLPB CLPP CLYBL CMBL CMC2 CMPK1 CNDP2 CNNM2 CNPY2 CNPY4 CNTN2 CNTN5 CNTNAP3 COA1 COA4 COA6 COA7 COG6 COG7 COLGALT2 COMT COMTD1 COPS7B COQ3 COQ5 COQ6 COQ7 COQ9 CORO1C CORO2A CORO7 COX11 COX15 COX17 COX20 COX7A2L CPLX1 CPM CPNE1 CPNE2 CPNE3 CPNE4 CPNE8 CPOX CPPED1 CPS1 CPT1A CPT1C CPT2 CPVL CRACDL CRAT CRELD2 CRK CRPPA CRTAC1 CRYBG3 CRYL1 CRYM CRYZ CRYZL1 CSDC2 CSE1L CST3 CSTB CTBS CTNNAL1 CTNND1 CTPS1 CTSB CTSD CTSF CTSH CTSZ CTU2 CWF19L1 CXADR CYB561 CYB5R1 CYB5R2 CYB5R3 CYBC1 CYBRD1 CYP4F11 CYP4X1 CYP7B1 CYSTM1 CZIB D2HGDH DAAM1 DAB2IP DAGLB DARS2 DBNL DBR1 DBT DCAF6 DCAKD DCC DCK DCPH1 DCPS DCTD DCUN1D1 DCUN1D2 DCXR DDAH1 DDAH2 DDHD1 DDT DDX18 DECR1 DECR2 DENND4C DEPDC5 DEPTOR DGKA DGKG DGKQ DGLUCY DGUOK DHODH DHRS1 DHRS4 DHRS7 DHRS7B DHTKD1 DIAPH1 DIP2A DIP2B DIPK1A DIS3L2 DISP2 DLD DLG1 DLGAP2 DMAC2L DNAAF10 DNAAF9 DNAJA4 DNAJB1 DNAJC10 DNAJC11 DNAJC6 DNAL1 DNLZ DNM1 DNM3 DOC2A DOCK7 DOCK9 DPCD DPH1 DPP10 DPP3 DPP7 DPY19L1 DPYSL4 DPYSL5 DSTYK DTNBP1 DTYMK DUS2 DUSP19 DUSP23 DUSP3 DUT DYSF EARS2 ECH1 ECHDC1 ECHS1 ECI1 ECI2 ECM1 EEF1AKMT1 EEFSEC EFCAB7 EFEMP1 EFHD2 EFNA3 EFR3A EGFR EGLN1 EHD1 EHD4 EIF2A EIF2AK4 EIF2B3 EIF2B5 EIF4E3 ELAPOR1 ELP1 ELP2 ELP3 EMB EMILIN2 EML1 EML2 EML4 ENDOD1 ENDOG ENO1 ENPP4 ENPP6 ENTPD2 EOGT EPB41L2 EPDR1 EPG5 EPHB2 EPHX1 EPHX2 EPM2A EPN2 EPS8 ERAP1 ERAP2 ERC1 ERCC2 ERICH5 ERLIN1 ERO1A ESD ESYT2 ETFA ETFB ETFDH ETFRF1 ETHE1 ETNPPL EVI5 EVI5L EXOC6 EXOC6B EXOG FAAH FABP1 FABP3 FAF1 FAH FAHD1 FAHD2B FAIM FAIM2 FAM114A2 FAM120B FAM131B FAM151B FAM162B FAM171A1 FAM177A1 FAM185A FAM221A FAM234A FAM47E-STBD1 FARP1 FARP2 FARS2 FARSB FAS FASTKD4 FASTKD5 FBLN7 FBP1 FBXO22 FBXO6 FCSK FDPS FDX2 FDXR FECH FER FGGY FHIP2B FKBP1A FLAD1 FLCN FLNB FLNC FLOT2 FN3K FN3KRP FNBP1 FNDC3A FOCAD FOLH1 FOXRED1 FPGT FRMD5 FRRS1L FSCN1 FSD1 FSD1L FTO FTSJ3 FUCA1 FUCA2 FXN FYCO1 GAA GABRB1 GAK GALC GALM GALT GAMT GAN GANAB GART GAS2L1 GBA2 GCA GCAT GCDH GCLM GCSH GDAP1 GDAP2 GDE1 GDI2 GDPD1 GDPGP1 GFER GFM1 GFM2 GFRA1 GFUS GGA3 GGCT GGH GGPS1 GIMAP4 GLB1 GLO1 GLRA3 GLRX GLRX3 GLRX5 GLS GLUD1 GM2A GMFB GMPPB GMPR GMPS GNA12 GNAQ GNAZ GNB1 GNB1L GNG8 GNPDA1 GOLGA3 GOPC GOSR2 GOT2 GPC5 GPD1L GPNMB GPR180 GPR37L1 GPRIN3 GPSM1 GPT GPX1 GPX4 GRAMD2B GREM2 GRHPR GRID1 GRN GRWD1 GSDME GSKIP GSS GSTM1 GSTM2 GSTM3 GSTM4 GSTM5 GSTO1 GSTP1 GSTT2B GSTZ1 GTF3C3 GTPBP10 GUCY1A1 GUF1 GYS1 H1-0 H6PD HAAO HACD2 HACD3 HACL1 HACL2 HADH HAGH HARS1 HARS2 HBG2 HBS1L HCLS1 HDDC2 HDDC3 HDGF HDHD2 HDHD3 HDHD5 HEBP1 HEBP2 HEMK2 HEXB HEXD HHATL HIBADH HIBCH HINT1 HINT2 HINT3 HIP1R HLA-B HLA-DRB1 HLCS HMBS HMGCL HMGCLL1 HNMT HOGA1 HOMER2 HOOK1 HRAS HSCB HSD17B11 HSD17B12 HSD17B4 HSD17B7 HSDL2 HSP90AB1 HSP90B1 HSPA13 HTATIP2 HTR1A HTT HYI IAH1 IBA57 ICA1 ICA1L IDH1 IDH2 IDH3A IDNK IDUA IFIT2 IFIT5 IFT27 IGFBP2 IGFBP7 IGLON5 IGSF21 IMPA1 INPP1 INPP4A INPP4B INPP5D INPP5E IQCB1 IQGAP1 IQSEC1 IQSEC3 IRAG1 IRAG2 ISLR ISLR2 ISOC1 ISOC2 IST1 ISYNA1 ITGA1 ITGA6 ITGAM ITM2C ITPA IVD JAM2 JMJD7 KALRN KATNAL1 KBTBD3 KCNAB2 KCNJ9 KCNK15 KCTD10 KCTD21 KCTD5 KCTD8 KHK KIAA1549 KIF21B KIFBP KLHL3 KRR1 KSR1 KYAT1 KYAT3 L2HGDH L3HYPDH LACTB LACTB2 LAMC1 LANCL1 LARS1 LARS2 LCLAT1 LCMT1 LDAH LEMD2 LETMD1 LGALS3 LGALS8 LHPP LIAS LIG3 LIME1 LIMK1 LIMS1 LIN7A LIPT2 LLGL1 LMAN1 LMAN2 LMBRD1 LMCD1 LMO7 LMOD1 LNPEP LNPK LONP1 LPA LPCAT2 LPIN1 LRIG1 LRP1B LRP4 LRPAP1 LRPPRC LRRC40 LRRC57 LRRC8A LRRFIP1 LSM6 LSP1 LSS LUZP1 LXN LY6H LYN LYPLA2 LYPLAL1 LYRM2 LYRM4 LYRM9 LYSMD1 LYZ LZTFL1 MACF1 MADD MAN2B2 MAN2C1 MANF MAP1LC3A MAP1LC3B MAP1S MAP2K2 MAP6 MAPDA MAPK10 MAPRE1 MBLAC1 MBLAC2 MBOAT7 MCAT MCCC1 MCEE MCTP1 MCUB MDH2 MDP1 ME1 ME3 MEAK7 MECR MEGF9 MELTF MERTK MESD METTL26 MFF MFSD11 MGARP MGMT MGST1 MICAL1 MICAL3 MICU1 MIF MIMS2 MIPEP MISO1 MIX23 MKRN1 MKRN2 MLEC MLF1 MLYCD MMAA MMAB MMS19 MMUT MOCS1 MOGS MON1A MON1B MOXD1 MPI MPP7 MPPED2 MPST MPZ MPZL1 MRAS MRE11 MRI1 MRM3 MRPL1 MRPL10 MRPL39 MRPL9 MRPS27 MRS2 MSMO1 MSRA MSTO1 MTAP MTERF4 MTFMT MTG2 MTHFD1 MTHFD1L MTHFR MTHFS MTIF2 MTMR7 MTNAP1 MTPAP MTRF1L MTRR MVD MX1 MXRA7 MYCBP MYH14 MYO18A MYO6 MYOM2 MYORG NAAA NADK2 NAGK NANS NAP1L4 NAPA NAPB NAPRT NARS2 NASP NAV1 NAXD NAXE NCAM2 NCEH1 NCOA7 NDUFA6 NDUFAF1 NDUFAF2 NDUFAF5 NDUFAF6 NDUFB2 NDUFB9 NDUFS1 NECAB2 NECTIN1 NEK1 NEK4 NENF NFAT5 NFU1 NFX1 NFXL1 NHERF2 NHLRC2 NID2 NIF3L1 NIPA1 NIPSNAP1 NIPSNAP2 NIPSNAP3B NIT1 NIT2 NKIRAS1 NLRX1 NME1 NME1-NME2 NME7 NMNAT3 NMRAL1 NMRK1 NNT NOP9 NOPCHAP1 NOS1 NOSTRIN NPEPL1 NPM2 NQO1 NQO2 NRIP2 NRP1 NRP2 NRSN1 NSF NSUN2 NT5C NT5C1A NT5C2 NT5C3A NT5C3B NT5DC3 NT5E NTM NTPCR NUAK1 NUB1 NUBPL NUCB2 NUDCD1 NUDCD2 NUDCD3 NUDT12 NUDT14 NUDT15 NUDT16 NUDT19 NUDT2 NUDT5 NUDT6 NUMB NUP210 NWD2 NXN OCLN ODR4 OLA1 OMG OPA1 OPA3 OPALIN ORAI2 ORC4 OSBP2 OSBPL11 OSCP1 OSGEP OSTM1 OXLD1 OXNAD1 OXSR1 P2RX7 P4HB PAAF1 PABPC4 PACS1 PACSIN1 PACSIN2 PACSIN3 PAFAH1B2 PAG1 PAICS PAK1 PAK4 PALM2AKAP2 PAM PAM16 PANK2 PANK4 PANX1 PAPLN PARL PARP10 PARS2 PAWR PBLD PCK2 PCMT1 PCNT PCP4L1 PCYOX1 PCYOX1L PCYT1A PDCD6IP PDE1A PDE1B PDE2A PDE4C PDF PDIA3 PDIA4 PDK1 PDK2 PDLIM2 PDLIM4 PDLIM5 PDPR PDXDC1 PDXK PEBP1 PENK PEPD PEX6 PFAS PFKL PFKM PFKP PGAM2 PGAM5 PGD PGGT1B PGM1 PGM2 PGM2L1 PGM3 PGP PGS1 PHF3 PHGDH PHYHD1 PI16 PIH1D1 PIK3CD PIK3IP1 PIN1 PIP4K2A PIP5K1B PIP5KL1 PISD PITRM1 PKIB PLA2G4C PLCB1 PLCB3 PLCD1 PLCD3 PLCG1 PLCL1 PLCXD3 PLD1 PLD2 PLEKHA1 PLEKHA2 PLEKHA6 PLEKHB1 PLEKHF2 PLEKHG3 PLEKHM2 PLEKHO2 PLGRKT PLIN3 PLIN4 PLOD2 PLPP6 PLS1 PLSCR1 PLSCR4 PLXNA1 PLXNA2 PLXND1 PMM2 PMPCB PNKD PNMA8B PNOC PNP PNPLA7 PNPO POGLUT1 POGLUT3 POMGNT2 PON1 PON2 POR PPA1 PPA2 PPAT PPCDC PPID PPIH PPIL1 PPIL3 PPL PPM1F PPOX PPP1R14C PPP1R16A PPP1R3G PPP2R2A PPP2R5B PPP2R5C PPP3CC PPTC7 PRDX1 PRDX3 PREP PREX1 PRKCA PRKCB PRKCD PRKG1 PRKN PRMT3 PRODH PRORP PRPSAP1 PRTFDC1 PSAT1 PSEN1 PSMB4 PSMB9 PSMD5 PSMD9 PSMF1 PSMG1 PSPH PTER PTGES PTGFRN PTGR1 PTGR2 PTGR3 PTK2B PTPA PTPMT1 PTPN18 PTPRA PTPRJ PTRH1 PUSL1 PVR PYCR3 PYGB PYGM PYROXD1 QDPR QNG1 QPCT QPRT QRSL1 QTMAN RAB23 RAB24 RAB27B RAB29 RAB37 RAB3B RAB3C RAB3GAP2 RAB3IP RAB40C RAB5A RAB5B RAB8A RAB8B RABEP1 RABEPK RABGGTB RAD23B RAF1 RALB RANBP6 RANGAP1 RAPGEF3 RAPH1 RARRES2 RASA1 RASA2 RASA4B RASAL1 RASGRF1 RBBP9 RBP1 RCAN1 RCHY1 RCN1 RCSD1 RDH11 RDH13 RDX RECQL REEP6 RELCH RELL1 RETREG2 RETSAT REXO2 RFK RFT1 RGS6 RHBDF1 RHOQ RHOT2 RHPN2 RIC8A RIDA RIGI RILPL1 RINT1 RIOX2 RIPK2 RIPOR1 RLBP1 RMDN1 RMDN3 RMND1 RNF141 RNH1 RNPEP ROBO1 ROCK2 RPA2 RPA3 RPAP1 RPE RPL13 RPS9 RRAS2 RRM1 RRM2B RRP12 RSU1 RTF2 RTN3 RUFY1 RUVBL1 RWDD1 RWDD2B S100A1 S100A13 S100A4 S100B SAA2 SACM1L SAMD4A SAMHD1 SAMM50 SARDH SARM1 SARS2 SAT2 SBF1 SBF2 SCAMP5 SCCPDH SCFD1 SCGN SCLY SCN4B SCO2 SCP2 SCRG1 SCRN1 SCRN2 SCRN3 SCYL1 SDF4 SDHA SDHAF4 SDR39U1 SDSL SEC14L2 SEC23A SEC23B SEC23IP SEC24C SELENBP1 SELENOO SEMA4D SENP8 SERAC1 SERGEF SERPINB8 SERPINB9 SESTD1 SFXN3 SFXN4 SFXN5 SGIP1 SGSH SGTB SH3BGRL2 SH3BGRL3 SH3GL2 SH3PXD2B SHD SHMT1 SHPK SIDT1 SIK3 SIRAL1 SIRPA SIRT3 SIRT5 SKIC2 SKIC3 SKIC8 SLC12A6 SLC13A5 SLC14A1 SLC15A2 SLC16A1 SLC16A7 SLC17A6 SLC1A4 SLC20A2 SLC24A4 SLC25A10 SLC25A12 SLC25A13 SLC25A15 SLC25A19 SLC25A22 SLC25A24 SLC25A29 SLC25A32 SLC27A2 SLC2A11 SLC2A5 SLC30A9 SLC33A1 SLC39A12 SLC41A3 SLC44A2 SLC4A8 SLC5A6 SLC6A17 SLC6A7 SLC7A6 SLC7A6OS SLC7A8 SLK SMCHD1 SMCR8 SMIM12 SMUG1 SNAP47 SNAP91 SNCG SND1 SNPH SNUPN SNX1 SNX15 SNX16 SNX19 SNX25 SNX32 SNX5 SNX6 SOD2 SOD3 SORBS3 SORCS1 SORD SPAG7 SPARCL1 SPATA20 SPR SPRED1 SPRYD4 SQOR SRA1 SRI SRPRA SRR SRSF9 SSBP1 SSH1 SSTR2 STAM2 STAMBP STARD5 STAT6 STAU1 STEAP2 STING1 STK39 STMN4 STOM STON2 STRN STX17 STX1A STX2 STX4 STX6 STX8 STXBP5L STXBP6 SUCLG1 SUCLG2 SULT1A1 SUMF2 SURF1 SUSD2 SUSD5 SV2C SVIP SWAP70 SYN3 SYNE1 SYNJ2 SYNM SYNPO2 SYNPR SYTL2 TAB1 TAC1 TAGLN3 TAMM41 TANGO2 TAOK3 TAPT1 TARS1 TARS3 TATDN1 TATDN3 TAX1BP3 TBC1D1 TBC1D10A TBC1D13 TBC1D15 TBC1D22A TBC1D4 TBC1D5 TBC1D9B TBCB TBCC TBCD TDRD7 TDRKH TECPR1 TECPR2 TEFM TELO2 TESC TEX264 TFAM TFB1M TFG TGOLN2 THBS4 THEM4 THG1L THNSL2 THOP1 THRAP3 THSD7A THTPA THUMPD3 TIMCC TIMM21 TIMM44 TIMM9 TIPRL TK2 TKT TM7SF2 TMA7 TMCC2 TMCC3 TMED5 TMED8 TMEM106B TMEM109 TMEM120A TMEM127 TMEM132A TMEM141 TMEM143 TMEM150C TMEM175 TMEM177 TMEM179B TMEM229A TMEM230 TMEM231 TMEM245 TMEM25 TMEM266 TMEM33 TMEM38A TMEM43 TMEM51 TMEM65 TMEM70 TMEM94 TMTC4 TNC TNFAIP2 TNS3 TOM1L2 TP53I3 TPBG TPD52 TPD52L1 TPD52L2 TPMT TPP1 TPP2 TPPP3 TPRG1L TRAF3 TRAF6 TRAP1 TRAPPC12 TRAPPC5 TREX1 TRIM25 TRIM4 TRIM65 TRMT11 TRMT61B TRNT1 TRPM3 TRPM4 TRPT1 TRPV2 TSFM TSLIG3C TSPAN14 TSPAN15 TSPAN2 TSPAN9 TSPO TST TSTD1 TTC19 TTC38 TTC5 TTL TTLL12 TTYH3 TUBA4A TUBA8 TXN TXNDC17 TXNDC5 TXNL4A TXNRD1 TXNRD3 TYK2 TYW5 UAP1L1 UBA2 UBE2F UBE3B UBQLN4 UBXN2B UCHL3 UCKL1 UFL1 UFSP2 UGDH UGT1A6 ULK3 UMPS UNC45A UPF3A UQCC2 UQCC6 UQCR10 UROD UROS USP8 UVRAG VAMP1 VAPB VASN VAT1L VIPAS39 VKORC1 VPS13A VPS13C VPS36 VPS4A VPS50 VSTM2A VWA1 VWA5A VWA7 VWA8 WARS1 WARS2 WASHC2C WASHC4 WBP2 WDFY1 WDR17 WDR41 WDR48 WDSUB1 WIPF1 WIPF3 WIPI1 WWOX XRCC1 XRCC6 XYLB YARS2 YES1 YOD1 YWHAB ZC2HC1A ZC3HAV1 ZDHHC20 ZFYVE1 ZMPSTE24 ZNF622

Column: 41598_2025_4379_MOESM2_ESM.xlsx-Table_S8-9-Unnamed_1; 41598_2025_4379_MOESM2_ESM.xlsx-Table_S8-9-Unnamed_3
Genes (7): COMT GMPPB GPX1 MON1A NME1 RAB5B SLC25A13
